Paper: PMC7090131
Gene lists read by software from the paper's tables and supplementary files (Rummagene). Names were converted to human gene symbols, whatever the organism studied; row order is not kept.

Column: Data_Sheet_1.docx-6-Genotype; Data_Sheet_1.docx-7-Genotype
Caption: type, and their interactions on OTU richness. Similar analyses, which are presented in the **Supplementary Material**  Click here for additional data file
Genes (6): BAG6 C6orf47 CLIC1 GPANK1 MSH5 PRB3
